Source: Rummagene, which extracts columns of genes from supplementary tables. Genes are given as human symbols even where the study used another organism, and not in the table's order.

Genes (18): PPP1R15A, IFNGR2, SMURF1, JUNB, SERPINE1, BCAR3, HDAC1, PPM1A, PMEPA1, TGFB1, THBS1, MAP3K7, ACVR1, ENG, FURIN, UBE2D3, SKIL, HIPK2
Column: spectrum.02595-21-s006.xls-HALLMARK_TGF_BETA_SIGNALING-Table_S7_List_of_core_enrichment_genes

Genes (36): AK4, ISG20, CITED2, TPST1, SDC1, GPC1, AGRN, HSPA5, SAP30, HK2, TPBG, COG2, GLRX, HDLBP, PSMC4, TXN, VCAN, SLC25A10, IRS2, ERO1A, ENO2, ADORA2B, IER3, MET, LHPP, XYLT2, PPP2CB, HOMER1, DDIT4, PFKP, ENO1, EXT1, SLC16A3, CD44, PAM, SDC3
Column: spectrum.02595-21-s006.xls-HALLMARK_GLYCOLYSIS-Table_S7_List_of_core_enrichment_genes

Genes (33): HYAL2, IL6, GCH1, BAK1, BSG, ICAM1, JUNB, PDAP1, BTG2, GRINA, CCND3, ENO2, CDC34, SLC6A12, NFKBIA, CA2, SELENOW, HMOX1, RASGRP1, BTG3, CXCL2, STARD3, LYN, ARRB2, MGAT1, APOM, SOD2, MMP14, TMBIM6, AP2S1, TAP1, PPT1, ALAS1
Column: spectrum.02595-21-s006.xls-HALLMARK_UV_RESPONSE_UP-Table_S7_List_of_core_enrichment_genes

Genes (14): MYD88, NFKBIB, GRK2, STAT2, CDKN1A, TNFRSF1A, TRAF2, CALR, PRKCB, IL2RG, NOD1, SLA, AP2M1, SLC2A1
Column: spectrum.02595-21-s006.xls-HALLMARK_PI3K_AKT_MTOR_SIGNALIN-Table_S7_List_of_core_enrichment_genes

Genes (17): IL1B, CCL4, IL1R1, IL10, CCL2, CCL3, IL6, CCR2, IL1RN, FPR1, IL1A, PTGS2, CSF3, CXCL2, IL12A, CD86, CCR1
Column: spectrum.02595-21-s006.xls-REACTOME_INTERLEUKIN_10_SIGNALI-Table_S7_List_of_core_enrichment_genes

Genes (43): LMO4, CFAP210, ASS1, SLC7A2, SLC7A11, BST1, ZDHHC2, SLC31A1, CDC42EP2, MREG, MCOLN2, PRDX5, RASGRP1, PLPP3, SLX4IP, IGSF6, HILPDA, CLEC4E, SLC16A3, MET, CD200, PLPP1, HP, IL1RN, RBPMS, PTGES, SMAD7, ACSL1, CXADR, SLC25A37, MARCO, F10, CLMP, DCBLD2, SLC31A2, JAG1, SGK1, NAIP, ID2, THBS1, FPR1, CP, LOX
Column: spectrum.02595-21-s006.xls-FOSTER_TOLERANT_MACROPHAGE_UP-Table_S7_List_of_core_enrichment_genes

Genes (23): C5orf34, BNIP3, EGLN3, TMEM267, F10, CD24, RGCC, PROCR, HSPA1B, RPGRIP1, HSPA1A, UCHL1, HILPDA, CHIA, ERO1A, THBS1, PKDCC, RRAS2, SH2B2, FLRT2, SLC2A1, F7, BST1
Column: spectrum.02595-21-s006.xls-COATES_MACROPHAGE_M1_VS_M2_DN-Table_S7_List_of_core_enrichment_genes

Paper: PMC9241676
